Paper: PMC8724648
Source: Rummagene, which extracts columns of genes from supplementary tables. Genes are given as human symbols even where the study used another organism, and not in the table's order.

Column: 40171_2021_Article_293.nxml--Case
Caption: Table **1**  Sample characteristicsC1C2C3C4C5C6C7C8C9C10C11C12C13C14C15C16
Genes (10): C12orf57, C2, C3, C4A, C5, C6, C7, C9, PLAC8, SUPT20H
